Paper: PMC5578420
Gene lists read by software from the paper's tables and supplementary files (Rummagene). Names were converted to human gene symbols, whatever the organism studied; row order is not kept.

Column: v1.xml-Table1-Disorder
Genes (35): BRIP1, CTC1, DKC1, FANCB, FANCC, FANCD2, FANCE, FANCF, FANCG, FANCI, FANCL, GATA1, PARN, RPL11, RPL15, RPL23, RPL26, RPL27, RPL31, RPL36, RPS10, RPS15, RPS17, RPS19, RPS24, RPS26, RPS27, RPS27A, RPS28, RPS29, RPS7, RTEL1, SRP72, TERT, TINF2

Column: v1.xml-Table1-Gene
Genes (7): AR, FANCA, GATA2, MPL, RPL5, SBDS, SRP72
